Paper: PMC8358030
Gene lists read by software from the paper's tables and supplementary files (Rummagene). Names were converted to human gene symbols, whatever the organism studied; row order is not kept.

Column: 41598_2021_95797_MOESM1_ESM.docx-0-SYMBOL
Caption: separated by dotted lines in (b, c). Full-length blots are shown in Supplementary Fig. **S14**  Supplementary Information
Genes (9): PGAM1 LMNA NME2 CFL1 STMN1 HLA-C APOA1 DEFA3 PPIA
